Source: Rummagene, which extracts columns of genes from supplementary tables. Genes are given as human symbols even where the study used another organism, and not in the table's order.

Genes (1287): TFDP1, TLX3, TEAD1, ZNF207, MYBL2, ZNF70, ZNF181, ZBTB3, ZNF205, RARG, STAT5A, ATOH8, BARHL2, ZNF469, NKX2-1, FEZF1, ZNF426, LCOR, DRGX, ZNF558, ZNF704, ELK1, ZNF438, ZNF143, IRF7, TFCP2L1, ZNF7, TBPL2, ZNF527, FIGLA, OTP, PITX1, RAG1, TBP, ZMAT4, HNF4A, ZNF827, FOXI1, ZNF699, ZNF705A, ZFHX2, E2F5, ZBTB7B, NEUROD6, POU3F4, ZNF84, ISX, HOXB7, ZNF395, ADNP, MEIS1, RARA, KDM2B, ELK4, ZIC3, BAZ2B, STAT4, ARID2, JDP2, ZNF189, ZZZ3, ZNF45, SETDB2, ATF6, DLX3, ZNF548, CEBPB, LCORL, TBX22, ZNF516, ZNF568, ESR1, NR1H3, EGR1, SALL2, UBP1, FOXB1, TIGD4, PLAGL2, HOXD4, VENTX, PHF1, TBX2, ASCL2, PRDM14, POU3F1, BPTF, IKZF2, SMAD4, PRRX1, ZNF697, SOX21, TRPS1, TBPL1, THAP8, ZNF71, ZNF624, ZNF664, GRHL3, THAP6, PAX9, FOXN4, DLX2, HOXC13, SNAI3, HES3, ZNF25, ADNP2, SON, INSM2, SKI, ISL2, TBX1, FOXA2, PHF20, DACH1, TBX20, DBX1, ZNF831, ZNF384, ZSCAN9, SOX13, ZBTB47, HOXC10, DLX6, GTF2IRD1, IRF1, HOXB13, FOSB, HOXC6, E2F6, PPARA, EMX2, CXXC5, EBF1, SP3, PTF1A, GATA6, ZFPM1, ZBTB48, PHOX2A, FOXJ2, ANKZF1, HNF1B, ZNF503, PITX3, IRF9, ZNF835, RFX3, WT1, TCF4, ZNF329, STAT1, FOXO1, NPAS2, TIGD2, ARHGAP35, SALL1, TCF12, KDM5B, ZNF366, PRDM1, IKZF1, ZNF684, THAP1, BNC2, NFIA, ARNT, ZNF677, ZKSCAN8, MYOD1, FOXI2, SALL4, ZNF148, ZNF215, NR1H2, MYF6, NR6A1, ZNF75D, HMBOX1, KLF17, TCF7L1, ETV7, ZNF35, TET3, BMAL2, DNMT1, CIC, ZNF184, MEOX1, ZNF318, FLYWCH1, TP53, SOX10, NR5A2, ZBTB16, ASCL3, CREB1, RFX7, DLX4, CSRNP1, RBPJ, NR1I2, ERG, ZNF529, ETV1, ZNF396, ZBTB4, SMYD3, ZNF689, POU4F3, ZNF518B, DBP, ARID5B, DZIP1, TFAP4, THAP5, HOXC12, ZNF133, ZNF112, ZNF649, YBX2, ZNF605, FAM170A, MSX1, HES7, PRMT3, NKX3-1, MXD3, PEG3, NFE2L1, ZNF260, CLOCK, GLI2, ZFX, JRKL, ATF1, EBF4, GATA2, ZNF619, MYPOP, TTF1, ZNF596, ZNF17, MAFA, PHF21A, KLF12, RXRA, ZNF445, FOXO4, IRF8, ZNF37A, ZNF331, MYCN, ZNF771, ZSCAN2, POU2F3, ZBTB8A, GLI4, ZSCAN29, ZXDC, ZNF790, ZNF200, HES1, DMTF1, LMX1B, HMG20B, OLIG1, SPI1, SP9, ZNF567, CENPS, GATA1, KLF11, DLX1, ETS2, DMBX1, ZNF566, NKX6-1, LIN54, IRF6, ZFHX3, OSR2, EPAS1, PCGF2, ZNF385D, GSX2, ZNF575, SETBP1, PREB, ZNF830, ZNF304, HOXB3, YY1, FOXP1, ZSCAN16, ZBTB45, DMRTC2, POU1F1, CREB3L4, ZNF599, MEOX2, ZEB2, ZBTB43, ARID3B, DUX4, TWIST1, AKAP8L, MXD1, OTX1, ZNF585B, HOXD9, TEAD2, SRF, RARB, TRAFD1, RORC, EBF3, NR0B1, MESP2, POU4F2, GLIS1, ZNF786, LHX5, HOXA6, ZNF706, TFAP2B, RBSN, ZNF250, RUNX1, PLAG1, FOXK1, GFI1, ZMAT1, TGIF2, ETV4, UNCX, ZNF385A, ZNF618, HLF, EGR2, ZNF280D, TBX19, TBX6, MTF2, VEZF1, ZNF772, ZNF165, ZNF391, ZNF653, MYF5, ELK3, EOMES, SOX17, GBX2, TEAD3, ZNF628, ONECUT1, ZNF583, KLF13, SPEN, ZNF394, ST18, CUX2, HOXC11, ELF2, ZNF154, ZBTB34, NFXL1, HEY2, ALX4, FEZF2, TLX1, ZNF655, ATF2, MYRF, DBX2, ZNF365, REL, ZNF623, ZNF214, RFX5, HOXD13, SNAI2, ZNF501, LEF1, MBD4, PURA, BACH1, MEF2C, MYBL1, LYL1, HAND2, ZNF26, CGGBP1, BBX, TP63, HES2, PA2G4, HNF4G, KLF5, MTF1, ZIC2, IRX5, ETV5, ZBTB49, POU2AF1, HBP1, ZNF268, ZBTB26, NR4A1, ZNF473, ZNF425, ZNF532, MSX2, ZNF346, ZNF292, ZNF22, ZNF800, SPZ1, GLI3, FOXB2, LHX9, CRX, ZNF641, MAFG, IKZF3, NR2E1, PURG, NKX6-3, CHAMP1, TCFL5, FOXD3, IRX3, PPARD, PAX4, LHX3, TSHZ1, ZBTB25, AIRE, NEUROG3, LHX6, BSX, GLYR1, POGK, IRF2, MNX1, ONECUT3, OLIG2, ZNF692, LIN28A, DR1, SCRT2, ZNF287, KLF1, ZSCAN21, REXO4, KMT2A, TEAD4, NCOA3, ETV2, YBX3, TRERF1, SOX8, ZNF875, EGR3, STAT5B, HOXA13, ZNF263, ZNF358, SATB1, MEF2D, USF1, NEUROG1, SAFB, THAP3, GCM1, KLF10, NR1I3, ETV3, GLIS3, ZNF12, TERB1, ZNF512, ZFP37, SIX2, SMAD5, SP7, NACC2, HIC2, NR2F6, GLI1, TCF20, AKAP8, SCML4, SREBF1, BCL11A, E2F8, MGA, REST, SP2, DPRX, NR2F1, AKNA, ZNF629, RORA, IKZF5, CREBL2, HMGN3, RELA, NKX2-6, PROP1, ZNF74, NPAS1, RLF, DUXA, CASZ1, SGSM2, KLF7, ZNF536, GATAD2A, JAZF1, PAX3, BAZ2A, ONECUT2, PRDM5, DNTTIP1, PBX4, RBAK, GATA4, PRR12, ZNF282, E2F4, ZNF274, ZBTB32, CEBPZ, NRF1, HSF4, HHEX, TIGD3, MYC, FOXL1, HOXD10, MZF1, PHF19, KCNIP3, ZBTB1, ZFP28, ZNF322, HOXD11, MAFB, ZFP82, DACH2, HOXC8, E2F3, HAND1, FOXM1, PAX1, FOXR2, NR2C2, FOXO6, GRHL2, ZNF620, ZNF865, ZNF326, ASCL4, ZNF398, MYOG, ZNF777, GSX1, SCMH1, ZNF541, NAIF1, ATOH1, TMF1, FOXF1, MAX, ZNF696, ATOH7, CREB5, ZSCAN10, PRDM10, MIXL1, PLAGL1, ZNF555, CTCFL, ZNF280C, ZNF804B, NR2F2, RFX1, AEBP1, TEF, KLF2, LHX8, SHOX2, ZNF410, BHLHE40, FOXH1, ZNF219, ZNF16, ZNF471, ZHX1, ESRRA, ZNF808, ZSCAN32, THAP2, PRDM2, RUNX3, AHR, NR4A3, ZNF169, ZNF397, ZFP62, ZNF780A, ZNF598, MTERF1, TIGD6, ZNF34, ZBTB37, PRDM4, ZBTB42, BARX2, SIX4, ZSCAN25, EHF, HOXD8, POU6F2, KAT7, TCF7, ZNF285, KLF16, ZNF311, HMX2, ETV3L, NFAT5, ZNF569, LBX1, ALX1, ZNF521, JUNB, ZNF226, BARHL1, HOXA9, GRHL1, THAP9, ZNF609, ARNT2, ISL1, THRA, ZNF783, ZNF280B, ELF5, NR3C2, SRCAP, ALX3, GMEB2, NEUROD2, PITX2, EEA1, TFCP2, NEUROD1, ZNF428, NKX1-1, ZNF488, SATB2, HOXB6, ZNF580, OTX2, SP6, POU2F1, GFI1B, PPARG, FOXN3, MYT1L, HOXC4, USF3, ZNF234, IRF3, ZBTB22, EBF2, FBXL19, HMX3, ZNF582, ZKSCAN1, TCF24, IKZF4, ZFP14, FEV, THRB, MBD2, HSF2, ZKSCAN4, ZNF432, SNAPC5, ZNF782, NRL, ZBTB24, HMGA1, IRX6, KLF9, CXXC1, SP4, TFEB, SEBOX, FOSL1, ESRRG, HDX, ANHX, ZBTB44, CTCF, NFKB1, PAX8, ZBED3, ZIC4, ZNF300, GMEB1, ZNF382, ZGLP1, RFX8, HIF3A, MYB, DMRTA2, XBP1, ZEB1, TFAP2A, CDX2, RFX6, HOXC5, ZNF846, TAL2, ZBTB10, ZNF345, E2F2, ZNF281, FOXA1, HEY1, RXRB, LMX1A, ZSCAN26, ZFTA, ZNF76, SIX1, ZBTB21, MYNN, NFIC, ZIM2, NPAS4, BRF2, ZBTB18, ARID5A, ZNF606, ATF4, MITF, ZHX3, CCDC17, ZNF597, E4F1, PRDM13, GZF1, NR5A1, CXXC4, ZNF467, DMRTA1, VDR, ZNF404, ZBTB9, ZNF613, ZNF157, NEUROD4, PROX1, ZBED6, ZNF316, THAP7, CSRNP3, ZNF570, SKIL, TFDP2, TBX4, ZKSCAN2, SP8, DEAF1, ZNF407, SETDB1, SOX5, ZNF592, HELT, ZNF879, ZFPM2, ZNF8, BARX1, HES4, ELF3, KDM2A, ZNF565, TBX18, NR1H4, CSRNP2, MYSM1, CEBPE, NCOA2, ZNF286A, PCGF6, TFEC, AEBP2, ZHX2, GATA5, THYN1, ZNF713, LTF, SIM1, ATF3, USF2, CENPB, IRX4, IRX2, THAP11, MYT1, SAFB2, ARID3A, DDIT3, NANOG, ZNF470, RAX2, NFIB, RORB, CENPT, HOXA7, CBX2, PURB, NR2C1, HLX, POU6F1, CENPA, ZUP1, HOXD12, NFIL3, NFE2, HMG20A, ZNF233, FOXS1, ATF6B, LHX2, MTERF4, TP73, ZNF423, TWIST2, KIN, NPAS3, AHDC1, ZNF683, SLC2A4RG, MXD4, ZNF385B, HIVEP3, ZFP42, ZNF385C, THAP4, ZNF775, POU5F2, ZNF174, NFX1, JUN, ZNF746, ZNF23, CEBPA, BACH2, ZSCAN31, OLIG3, HOMEZ, RFX2, ZSCAN20, ZNF572, ZNF341, ZNF513, ZNF454, NKRF, FOXA3, ZKSCAN5, PRRX2, TCF23, GTF3A, ZNF768, MTERF3, BHLHE23, DMRT2, AR, TAL1, ZNF48, HESX1, GCM2, TCF3, AHCTF1, ZNF821, MTERF2, PRDM6, ZNF77, BATF3, ZNF41, ELF4, MYCL, ZC3H8, CARF, TERF2, FERD3L, HOXB9, NFYB, SIM2, ZSCAN22, FOXK2, ESR2, TCF7L2, L3MBTL1, SIX6, HOXA10, SMAD1, ZNF277, E2F7, ZNF554, GLMP, ZNF18, NKX3-2, HIVEP2, PKNOX2, FLI1, ZNF75A, NKX2-3, ZNF502, ZNF550, ZNF202, STAT2, TOPORS, BMAL1, BHLHE41, ZNF652, TBX21, SOX14, ZBTB33, HOXB1, MLX, PAX2, SOX30, NKX1-2, REPIN1, ZNF239, KLF15, PGR, EGR4, JRK, RREB1, ZNF687, KLF14, MECOM, ZNF10, ZNF576, FOXP4, NOTO, ZNF436, CAMTA2, OVOL2, CREBZF, ZNF615, HOXA1, ZFP30, ASH1L, FOSL2, ZNF774, TSHZ2, ZNF614, ZFP90, ZNF543, STAT6, ZNF608, ZFP69B, MBD6, ZNF79, CDX4, ZFP57, ZIC1, HOXA11, HES6, NKX2-5, ZNF773, ETV6, TBX5, VSX1, MESP1, MECP2, POU4F1, HEYL, HIVEP1, ZBTB40, MBNL2, SP100, MSGN1, DOT1L, ZNF414, MLXIPL, SP110, ZNF518A, ZNF792, ZNF711, HINFP, FOXG1, ZNF335, NR4A2, OVOL1, ESRRB, SOX15, DPF1, ZNF500, EN2, KLF6, MSANTD1, ZNF644, ELF1, L3MBTL3, ZFP92, ZBTB6, TBX3, ZNF514, SOX4, ZBTB20, ASCL1, RBCK1, ZNF829, ZNF512B, PAX7, NFYC, ZNF484, ZNF451, DRAP1, PATZ1, ZNF236, ZNF33B, ZNF317, BNC1, ZNF81, SPIC, TFAP2D, CREM, ZNF80, STAT3, L3MBTL4, SCAND3, PIN1, ZNF770, ZNF524, SP140, MLXIP, EMX1, PLSCR1, MYRFL, ZNF248, TBX15, TLX2, NHLH1, MNT, ZNF57, ZBTB14, MBD1, ZNF362, ZNF667, HOXB2, CREB3L2, PDX1, NFKB2, ZNF577, NFATC1, EVX1, MEIS3, MSANTD4, ZNF654, ZNF674, ZNF2, ZFAT, ZNF213, MAFF, DMRT3, ARID3C, LHX1, MSC, ZBTB35, NFATC4, RELB, TGIF1, FOXJ3, NFATC3, TSC22D1, HOXD3, FOS, TET2, DPF3, HNF1A, ZNF3, ZFP1, ZBTB7C, ZNF804A, ZNF354A, MEF2B, ZNF526, ZNF750, SP5, PBX1, ZBTB8B, ZNF510, RBPJL, NR2E3, OVOL3, HSF5, SNAPC4, KCMF1, ZNF197, ATMIN, TFAP2C, ZNF648, ZNF217, PAX6, RUNX2, LIN28B, TFE3, ZNF581, FOXP2, ZFP91, TIGD5, GTF2IRD2, HOXB5, GBX1, VSX2, NR1D2, RXRG, IRF4, ZIC5, ZFP69, ZNF446, PKNOX1, NFYA, PROX2, KLF8, BCL11B, ZNF182, NKX2-8, ERF, ETS1, HOXA3, SIX3, ZNF662, ZFP64, LBX2, ZNF135, XPA, ZNF24, CREB3L3, MBD3, MEF2A, ZBTB41, PRDM16, ZNF449, ZNF444, ZNF668, MEIS2, ZNF658, FOXN2, GTF2I, PRDM8, HIF1A, ZBTB5, ZNF235, GABPA, ZNF646, FOXJ1, ZNF177, ZFP2, GSC, EVX2, ZNF333, TCF15, TSHZ3, NOBOX, ZNF276, ZNF483, KLF4, HOXC9, ZNF789, ZNF496, ZNF639, PBX3, BATF, NEUROG2, NCOA1, SPDEF, PRDM15, POU2F2, GTF2B, ZBTB46, BCL6B, ZNF367, ZNF574, NFIX, ZNF497, ZNF227, FOXP3, ZNF350, GPBP1, SMAD3, MXI1, LHX4, ZNF212, ZNF507, ZNF891, ZNF546, ZSCAN12, ZBTB11, TCF21, CPEB1, DMRT1, MAZ, NKX6-2, ZNF793, ZBTB2, TBXT, GATA3, SREBF2, ZBTB39, PAX5, NFATC2, NR3C1, WIZ, PBX2, TERF1, NFE2L3, SPIB, NKX2-2, IRF5, CREB3L1, ZNF32, SALL3, ZNF710, HSF1, ZNF584, TET1, MAFK, HIC1, SP1, AHRR, BATF2, ATF7, FOXN1, CAMTA1, ZSCAN30, CEBPG, CDC5L, ZNF607, FOXR1, CHCHD3, ZNF688, ZNF764, BHLHE22, ZNF319, ZBTB17, ZNF132, HOXA5, ZNF354B, ZNF740, NR1D1, ZBTB38, ZBTB7A, ZNF296, ZNF354C, SNAI1, BHLHA9, KLF3, ZNF175, NFE2L2, OSR1, FOXI3, ZNF462, SNAPC2, ZNF691, BCL6, ZBED2, DLX5, GLIS2, SOX6, SOX7, ZNF408, ZNF180, SOHLH2
Column: 42003_2022_3857_MOESM6_ESM.xlsx-a-Classification_of_camel_SON_basal_genes_-_transcription_factors
Caption: (HUGO Gene Nomenclature Committee)28,29 of their encoded products (Supplementary Fig. S1 and Supplementary Data S**3a–i**)  Supplementary Data S3

Genes (1161): ZNF346, ZBTB40, ZNF568, ZNF502, ZBTB22, BBX, ETV1, ZNF740, MEIS1, ZNF804A, RFX8, NR5A2, ZNF311, THAP5, SOX17, ADNP2, ZBTB43, PROX1, PRMT3, MYNN, ZNF329, ZFP82, KDM5B, ZNF45, PRDM8, NR3C1, FOXI1, FOXB1, BATF, ZBTB9, ESR2, ZNF217, SIM2, DACH1, PRDM5, TCF20, NFATC1, ERG, ZBTB39, JAZF1, ZNF3, KLF17, TFAP4, TFEB, RARA, CAMTA1, ELF1, POU2AF1, ATOH1, ZNF227, NFXL1, TEAD1, WIZ, POU4F2, PBX1, PKNOX1, ZNF469, PHF19, DZIP1, ATF7, PIN1, E2F7, FOXJ1, ZNF396, LYL1, NEUROG3, ZNF536, HOXC12, ZBED6, NR0B1, NEUROD6, TOPORS, ZNF512, DLX3, HOXC10, TFDP2, ZNF891, TAL1, TBPL1, NR2E1, SALL1, ETV3, ZNF260, BATF3, NFKB1, NRL, NKX3-2, BAZ2A, ZSCAN25, NFATC2, ZNF385C, ZFP37, ZNF70, FOXP2, SIM1, ZMAT1, ZNF772, ZNF438, ZNF394, ZSCAN12, HOMEZ, ATOH7, NFKB2, NFIC, GLIS1, ZNF391, TMF1, ZNF768, ZFPM2, ZNF215, ZNF280C, GRHL2, CTCFL, HSF1, MTERF1, MYPOP, ZNF503, ZHX3, TSHZ3, CREM, TCF12, ZNF214, POU3F4, ZNF641, ZNF618, ZNF804B, PITX1, TIGD3, FOXN4, MNT, HOXB1, NR1I3, SNAI1, ZBTB35, NKX2-2, ZNF2, AHCTF1, GLIS3, GSX1, ZKSCAN4, HNF1A, CREB5, MSANTD4, MTERF2, AKAP8L, TGIF1, LBX2, BNC1, ZBTB3, SALL3, SP4, GATA5, ZBTB1, ARID3C, SCAND3, PAX2, CEBPA, PURB, ZBTB7B, ZBTB20, ZNF684, ZBTB24, NCOA2, ZNF608, ZBTB47, RXRA, INSM2, ZNF879, CXXC4, ZNF280B, MSX1, IKZF5, FOSB, GLI3, PRDM4, ZNF613, FLI1, DLX2, ZNF276, STAT5A, LMX1B, TET2, MEF2A, PURG, ZNF629, POU6F1, IRX3, GBX1, ZIC2, HHEX, NKX3-1, FOSL2, CEBPZ, ALX3, TCF4, ZNF829, TFAP2C, MYRFL, NEUROD2, FEZF1, FOXO6, BCL11B, HEY1, UBP1, GATA3, NFIB, JDP2, CREB3L1, ZNF32, ZNF212, NFIA, MAFB, TSHZ2, ZNF414, NFYB, PHF21A, VSX2, LMX1A, PATZ1, ZNF624, ZNF664, ZFP2, PPARD, MXD4, ZNF639, VEZF1, ASH1L, RREB1, RUNX1, ZNF658, ZNF566, NFATC4, ZNF200, NFE2, IRX4, ZNF771, RARB, ZNF454, AHDC1, ZNF831, ESRRB, ZNF395, BMAL1, MEIS2, POU5F2, ZNF507, EGR2, ZNF662, NR1H4, DDIT3, BHLHE22, POU2F1, OVOL2, EBF2, TBX19, ZBTB10, RBAK, DUXA, CENPT, ISL1, ZNF449, GLI2, ZFP62, IRF5, RFX1, PAX7, E2F4, ZNF598, ZNF80, YBX2, MSC, ZBTB6, ZNF777, SIX1, ZNF319, KLF8, KLF6, ZNF408, LHX9, PAX5, FOXN1, ZNF169, HOXB7, KLF5, GSC, DBX1, DPF3, ZBTB7C, ZBTB34, ZNF614, ZNF644, GLMP, EVX2, CDX4, PLAG1, ZIC4, PGR, ZNF181, FOXP4, BACH1, ZNF609, ATF6B, SKIL, HOXC6, ZNF532, SCMH1, CSRNP2, DLX4, ZNF599, PAX3, DBP, MYCL, TCF21, DACH2, ZNF205, NR1H3, ZNF236, RELB, LHX2, TBX4, THAP8, SALL2, SOX7, ANKZF1, POU2F2, TAL2, NFE2L1, ZNF496, ASCL3, ZNF514, ATF3, REL, ZBTB4, NEUROD1, HES7, FOXR1, PAX9, TFDP1, ZNF322, MEOX1, NFE2L3, AEBP1, STAT3, SP5, ZNF398, ASCL4, MAX, LTF, ZNF354B, FBXL19, FAM170A, MBNL2, ZSCAN9, RAG1, MAFF, TFCP2, FOXP1, ZFP1, ZNF384, TEAD3, MESP1, ZNF451, TIGD6, USF3, PRDM16, SP1, SNAPC4, PITX2, SREBF2, SOX21, IRX6, ZNF234, MYF6, MYOG, ELF4, CTCF, NR1I2, STAT4, PROP1, ZBTB7A, TIGD4, PREB, PRRX1, PHOX2A, CHAMP1, MTF2, PRDM13, ETS2, ZNF770, DNTTIP1, ELF5, ZBTB25, ZNF354C, KAT7, FOXK1, TIGD2, TRERF1, ZNF331, FOXJ2, ZNF41, THAP9, ZNF445, ZNF592, PCGF6, TBXT, NR1H2, ZFP69, CENPA, TIGD5, ARNT2, SP3, ESRRG, ZNF165, ZHX1, CARF, E2F2, ZNF623, TEAD2, HOXB3, ETV4, ZNF304, TBX22, E4F1, ZNF174, ETS1, ZNF555, NPAS2, ZNF830, IRF9, LHX4, NFYC, TFAP2B, NHLH1, MIXL1, FOSL1, KCNIP3, ZNF345, ZNF436, ZNF300, NFE2L2, HBP1, VENTX, ZNF410, NR1D2, MYF5, ZNF462, ZFP64, PPARG, RELA, MBD3, ZNF446, LEF1, BHLHE41, KLF4, EGR3, SOX6, CIC, E2F8, ATF2, THAP2, ZNF397, ZNF789, PRDM2, CHCHD3, SNAI3, HLF, THYN1, BARX2, FOXS1, ZNF620, HOXD10, ARID2, RBCK1, ZNF827, PDX1, ELK1, SRF, CXXC1, SMAD3, ZNF197, ZNF132, FOXO1, HMG20B, DMRT2, ARHGAP35, ZUP1, EOMES, IRX5, ZNF7, LIN28A, TSC22D1, ZSCAN29, TBP, NOBOX, FOXF1, TFAP2A, CREB3L2, HES2, ARNT, ZBTB2, HOXA6, ZNF18, CENPB, FOXD3, DLX6, SMAD4, PURA, THAP11, SNAPC2, IKZF2, ZNF182, GFI1, OLIG2, NCOA3, HOXB9, HINFP, ZNF518B, ZNF471, PLAGL1, NEUROG2, NR1D1, RORC, ZNF576, ZFP90, ZNF48, SPZ1, ZBTB17, NR4A2, PRDM14, BACH2, SOX10, RUNX2, LHX8, BATF2, ZFP28, ZNF250, KDM2B, EHF, SIX3, POU4F3, ZNF821, CUX2, ZNF696, BCL11A, ZNF790, ZNF81, JUNB, MAFK, RLF, ISL2, TBX15, POU1F1, MEOX2, YBX3, CAMTA2, ESRRA, ZSCAN21, IRF4, PCGF2, ZNF8, NKX6-3, NKX2-3, ZEB2, MGA, DMTF1, POU2F3, SNAPC5, THAP6, HSF2, MXI1, HES3, FLYWCH1, MYSM1, FOXL1, NR2F6, HOXC8, DPF1, PLAGL2, EEA1, RFX5, MECOM, ZBTB33, MYRF, ZNF79, ZNF365, TFAP2D, CEBPB, MYBL2, DMBX1, ZBTB42, MLX, HMG20A, TP73, ZNF529, NR2C2, MXD1, L3MBTL4, MYOD1, NKX2-5, PAX4, POGK, ZNF668, ZNF691, ZNF317, KCMF1, ZNF277, ZBTB14, TLX1, SMAD1, ZNF526, ZNF527, ZNF615, NCOA1, THAP3, TEAD4, ZZZ3, RFX2, NKX1-1, RARG, SETBP1, ELK3, HOXA3, CSRNP1, FOXO4, TLX2, HIF1A, ATF1, USF2, ZNF524, ZNF335, SAFB, SOX8, NKRF, MSANTD1, FOXP3, WT1, NR4A3, MNX1, ELF2, ZBTB48, ZBTB41, ZNF570, SIX6, SETDB1, ZFP92, EMX2, ZNF22, ZNF23, MSGN1, MYC, ETV6, TFEC, ZNF574, HMBOX1, REPIN1, ZNF404, ZNF875, ZNF248, ZNF699, ZNF333, ZNF235, ZNF500, HOXA1, RXRB, GRHL1, TRPS1, ZNF425, HOXB6, CASZ1, ZBTB8A, FOXH1, LHX5, HEYL, ARID5A, ZBED3, HOXC13, ONECUT1, ZNF24, BCL6, STAT1, EGR4, TRAFD1, ZNF516, MECP2, NR5A1, ZSCAN16, TTF1, HLX, HOXA5, NKX2-8, OLIG3, PBX3, ZNF358, RORB, ZNF219, ZNF653, HOXD8, ZNF135, RAX2, SREBF1, ZNF865, TLX3, FIGLA, ZNF512B, KLF1, ZNF428, ZNF518A, ZNF774, XPA, ZNF233, ZNF569, SEBOX, TSHZ1, PPARA, AKNA, ZBTB16, ZNF148, ZHX2, TCFL5, VDR, FOXM1, GATA1, MLXIP, ZNF285, ZNF75D, SAFB2, CSRNP3, ST18, GTF2B, ZNF296, HES1, BRF2, ZNF180, ZNF367, GATA6, PRDM6, CREB1, NEUROG1, HOXD3, NFYA, HDX, DBX2, MTERF4, ZNF783, NEUROD4, IRF2, BPTF, TEF, MBD6, ZNF746, ZNF366, LCORL, KIN, ZNF84, NFIL3, ATMIN, CREBL2, ZNF382, SP2, ZNF34, DLX1, MYT1, TCF24, GCM2, DMRT3, ZBTB46, ZNF385D, MTERF3, OSR2, ZNF687, FEV, NPAS1, NR3C2, EN2, ZNF619, SPDEF, FOXI2, ZSCAN10, ETV3L, OVOL1, KLF7, RUNX3, DNMT1, ZNF554, ZNF683, HMGN3, GLIS2, ONECUT3, KDM2A, MEF2D, KLF15, FOXA1, IKZF4, ZNF697, TBX20, SON, MEF2C, ZNF202, HSF5, TCF7L1, HOXB13, TFE3, NR6A1, MYB, THAP7, LIN28B, ETV7, DEAF1, ZNF704, FERD3L, GLYR1, ATF4, DOT1L, SOX14, ETV2, PRDM1, MESP2, BARHL2, ZFP69B, GZF1, XBP1, BSX, ZNF423, GATA4, EBF4, BCL6B, NKX6-2, FOXK2, ZNF546, NR4A1, KLF3, HOXD11, ZNF281, PAX8, TBX2, OTX1, SHOX2, ZNF239, TBX5, ZNF581, ONECUT2, ZSCAN31, HNF4G, NRF1, NACC2, TWIST1, TFCP2L1, SCML4, CGGBP1, ZNF800, NAIF1, IRF3, RFX7, CXXC5, LIN54, ZBTB5, IRF8, RBSN, ZNF792, HSF4, TCF15, SNAI2, HIVEP3, ETV5, RXRG, PRDM10, STAT2, ZNF577, SATB2, PBX2, NPAS4, ATOH8, MZF1, KLF11, ZNF12, HOXC5, MYBL1, FEZF2, ZIC3, HAND1, ZNF541, CDC5L, VSX1, ZBTB26, DR1, ALX4, DLX5, ZNF25, GLI4, HIC1, SALL4, FOXI3, HOXB5, BHLHA9, SATB1, ZNF565, STAT5B, ASCL2, ZNF572, CEBPE, THAP1, POU3F1, PKNOX2, ZNF655, NOTO, GTF2I, ZNF521, OLIG1, CREB3L3, SMYD3, MAFA, DPRX, ZNF274, SPI1, OVOL3, SP6, FOXA2, ZNF488, FOS, JRK, HESX1, HOXA7, NFAT5, AR, ZNF35, AEBP2, ZNF628, IRF6, LHX3, ZNF226, ASCL1, SIX2, TGIF2, TP63, LBX1, JRKL, BMAL2, SIX4, JUN, ALX1, FOXA3, MLXIPL, CBX2, ZFPM1, TET1, HNF1B, GMEB1, IRF1, NFATC3, ZBTB45, ZFP14, HOXD12, TERF2, ZSCAN30, MBD2, ZMAT4, NR2C1, BHLHE40, HOXC11, NR2E3, TWIST2, GLI1, ZNF597, ISX, PHF20, HOXD9, SPEN, ZNF652, SKI, THRB, LHX6, ZNF750, ZNF605, ZNF75A, TCF7, SP7, EMX1, DMRTC2, TBX18, PAX6, ZNF326, IRX2, PBX4, ZNF189, HES6, MYT1L, ZNF16, TBX1, ADNP, MAFG, ZNF292, ZKSCAN8, ZNF213, TET3, RFX6, MBD4, FOXJ3, LHX1, SOX13, ZKSCAN2, ZNF567, GATA2, SP8, BNC2, ZNF782, ZNF513, DRGX, SPIC, RBPJ, HOXC4, HIF3A, AKAP8, CRX, PITX3, ZSCAN2, ZNF473, ZNF596, SOX15, YY1, ZFP57, ZNF287, ZBTB32, EGR1, HOXB2, ZNF688, HES4, ZSCAN26, SP9, ZNF584, RBPJL, PTF1A, GTF3A, HELT, KLF10, ZNF133, EBF3, OTX2, KLF9, HIVEP2, ZNF483, PRRX2, ZEB1, SMAD5, ELF3, LCOR, ZKSCAN5, ZFTA, OSR1, ARID3A, L3MBTL3, ZNF606, E2F3, HOXA11, MBD1, TCF23, ZNF341, AIRE, HIVEP1, MITF, PHF1, ZBTB37, TBX21, HMX2, KLF12, SOHLH2, ZNF143, HOXD13, FOXR2, ZNF501, CREBZF, FOXN3, BHLHE23, HMX3, ZC3H8, ZBTB11, NR2F2, ZFAT, ARID3B, NFIX, ZKSCAN1, TCF3, STAT6, BARHL1, GCM1, RFX3, ZNF711, OTP, E2F5, DMRTA2, ATF6, CLOCK, ZNF385B, ZNF667, FOXN2, ZNF318, POU4F1, TBX6, GBX2, ZNF184, HOXC9, GPBP1, HOXA13, ZBTB38, ZNF263, ZNF575, ZBTB49, E2F6, TERB1, GABPA, ZNF710, PRDM15, HOXA10, TP53, ZIC5, ZNF648, TERF1, ELK4, EPAS1, SCRT2, HOXD4, SETDB2, ZNF470, ZNF580, GATAD2A, NFX1, NR2F1, ZNF362, ZNF713, TBX3, DMRTA1, THRA, BAZ2B, RORA, MSX2, DRAP1, IKZF3, GFI1B, SGSM2, GMEB2, TBPL2, MTF1, ZNF484, ZNF385A, GTF2IRD1, ZNF26, HEY2, ZBED2, PAX1, SOX5, ZNF773, USF1, ZNF76, CREB3L4, ZNF646, ZNF689, GRHL3, ZNF654, CEBPG, MEIS3, CENPS, HNF4A
Column: 42003_2022_3857_MOESM6_ESM.xlsx-a-Unnamed_1
Caption: (HUGO Gene Nomenclature Committee)28,29 of their encoded products (Supplementary Fig. S1 and Supplementary Data S**3a–i**)  Supplementary Data S3

Genes (334): NMU, WNT9A, GDF11, IL33, TNFSF14, NOG, TGFB3, VIP, FLT3LG, EFNB3, IGF1, CNTN5, IL1RN, VGF, CSF3, FGF1, KITLG, FGA, RB1, CSF1, WNT5A, GDF3, IL17C, VCAM1, HEBP1, CNTN3, TNFSF13, BDNF, MANSC1, DLL4, RLN3, PNOC, TSHB, CNTN6, CXCL11, WNT2, PDGFA, TIMP4, PDGFD, NPS, HTT, GDF9, PRL, NGF, LRP4, GDF6, PMCH, CNTF, ANGPTL3, WNT6, EFNA1, TFPI, TGFB1, CCL8, MSTN, BEST3, RAC2, CLCF1, INHBA, EFNB1, CCL22, IL15, AREG, EDN3, INSL5, NPVF, LGALS3, GCG, CORT, ALOX5AP, ARHGDIB, TNFSF10, GRP, CCL2, IL5, TIMP2, IL12A, PENK, HSPD1, CCL24, EFNB2, PTHLH, FSHB, EFNA4, EFNA5, GAS6, IAPP, GH1, CNTN1, IFNK, EBI3, CCL21, CD274, CXCL16, FN1, IL12B, NTF4, GHRL, IL21, ANGPTL7, VEGFB, EFNA3, PTH, BMP3, RAC3, PYY, C3, IL9, ADM, MMP2, TRH, CGA, OSM, PTH2, HCRT, NRG1, AGRP, GDF10, CCL25, CHGA, EPO, PGF, EDN2, PSAP, IL36G, SPP1, CALM1, LEAP2, THPO, WNT11, FASLG, GUCA1A, SFRP4, GUCA2B, IL2, CTSG, PDGFB, CRH, PRNP, PPBP, CXCL12, IL27, YARS1, RSPO3, KREMEN1, NDP, CXCL9, FGF18, GIP, IL22, CCL17, EDN1, TNFSF4, WNT7A, CALM3, RSPO1, TNFSF18, SCT, WNT9B, IL25, GDF5, ADM2, WNT10A, NTF3, C5, WNT8B, COL2A1, UCN3, CXCL13, UCN, GDF2, ANGPT4, CXCL5, GUCA2A, CCL19, CCL20, SFRP1, FGF6, BMP5, TNFSF11, CSF2, IL1B, INHBB, INHBE, SFRP2, IL10, IL4, FGF23, CCK, IL17F, NPW, VWF, TIMP1, LTA, KNG1, EGF, NRG4, HSP90AB1, FGF8, CX3CL1, VEGFA, HBB, IL7, CCL26, IL20, TNFSF13B, COL1A1, BTC, FGF10, GHRH, VEGFC, CRLF1, NPPC, UCN2, LTB, NRTN, IL19, VEGFD, NPFF, FGG, KREMEN2, CXCL8, PROS1, PRLH, ADIPOQ, NPB, WNT10B, WNT5B, BMP2, AGT, DKK1, TIMP3, HAMP, FGF4, GNRH1, ANGPTL1, BMP10, BMP6, TNFSF15, APLN, NCAN, LGALS3BP, LEP, IL13, CD40LG, WNT4, OSTN, RARRES2, ANGPT2, FGF7, CLUL1, AGRN, LGALS1, RSPO4, TGFB2, FST, RAC1, TGFA, GDNF, ASIP, BMP7, MIF, BMP4, FRZB, PDGFC, PDYN, IL18, WNT3, COL4A1, HBEGF, TAC3, FGB, INHA, FGF5, PTN, INHBC, ICAM1, PROK2, IL36A, WNT2B, GAST, CFLAR, F2, CTNNB1, HGF, COPA, APP, IL37, WNT7B, PROC, IL11, EREG, NTS, INS, EFNA2, ANGPT1, IL6, IGF2, GAL, TNFSF12, MMP13, CNTN4, LIF, FBN1, ANXA1, CCL28, TNF, UTS2, TNFSF8, HSP90AA1, WNT8A, EPGN, LRRC4B, MLN, WNT3A, CCL27, CCL16, BMP15, COL3A1, RSPO2, IL1A, CALM2, IL17B, CXCL10, IL24, NMB, SPINT1, IL17A, GUCA1B, EDA, WNT1, WIF1, IL36RN, WNT16
Column: 42003_2022_3857_MOESM6_ESM.xlsx-b-Unnamed_1
Caption: (HUGO Gene Nomenclature Committee)28,29 of their encoded products (Supplementary Fig. S1 and Supplementary Data S**3a–i**)  Supplementary Data S3

Genes (230): GFRA3, IL23R, TNFRSF21, NLRP5, IL6ST, ITGA1, MET, PTPRU, EPHA2, GFRA1, IL36R, NPR1, TLR7, IL21R, ACVR2A, TNFRSF13B, PTPRF, PTPRC, ITGA8, TLR8, NLRP9, GUCY1A1, ITGB3, RET, ITGA4, PTPRN, IL22RA2, IFNAR1, DDR1, CD40, ERBB2, PTPRB, ACVR1, IL17RE, PTPRA, ITGA5, KIT, INSR, ITGAV, IL17RB, TLR4, TLR10, ACVR1C, BMPR1B, TNFRSF11A, RIGI, PTPRH, CSF1R, EPHA7, PTK7, ITGB5, PTPRZ1, FAS, NLRP12, NTRK2, ERBB3, NLRX1, ERBB4, NOD2, EGFR, IL10RB, IFNLR1, IL17RD, TNFRSF1A, IL9R, FGFR1, NOD1, TNFRSF8, CSF2RA, PTPRM, IL18R1, ITGAL, ROS1, IL27RA, IL2RA, IL20RB, NLRP13, IL10RA, GFRAL, NPR3, IL31RA, ACVR2B, TNFRSF19, TLR3, EPHB1, ITGA9, GUCY2F, KDR, TLR1, PTPRK, TLR6, GUCY2C, EPHA1, EDAR, IL2RG, RELT, IFNAR2, GFRA2, GFRA4, IL3RA, OSMR, ROR2, IL4R, NPR2, MUSK, EPHB2, IL22RA1, PDGFRA, ITGA11, LIFR, IL33R, ITGB6, ITGA2B, NGFR, BMPR1A, TGFBR2, NLRP3, MST1R, EPHB3, NLRC4, ITGB2, PTPRT, ITGB8, NLRC5, ITGAD, IL12RB2, FLT1, DDR2, TLR9, ITGB4, TYRO3, FGFR4, CSF2RB, ITGAE, ACVRL1, AMHR2, NLRP14, CNTFR, PDGFRB, INSRR, DHX58, NLRP2, TNFRSF18, IL13RA2, IL13RA1, GUCY2D, TNFRSF25, GHR, RYK, TNFRSF9, ROR1, EPHA3, EPHA4, PTPRG, ALK, LMTK2, EPHA6, STYK1, FGFR2, NLRC3, IL2RB, EPHB6, EPHA10, ITGB1, PTPRJ, IL6R, TEK, BMPR2, SIGIRR, NLRP1, IFNGR2, ITGA2, LTBR, IL5RA, TGFBR1, IFIH1, TNFRSF4, TIE1, CSF3R, ITGA6, GUCY1B1, TNFRSF1B, ITGA7, NTRK3, PTPRD, LMTK1, GUCY1A2, TLR5, EDA2R, IL15RA, EPHA8, IL17RC, MERTK, FLT4, TGFBR3, IGF1R, NTRK1, IL20RA, IL1R2, PTPRQ, ITGA10, EPOR, IL17RA, PTPRE, CIITA, EPHB4, PTPRO, IL12RB1, ITGAM, CD27, ITGB7, CRLF2, IL1R1, PTPRR, IFNGR1, LEPR, MPL, IL11RA, TNFRSF11B, EPHA5, PRLR, TNFRSF13C, TNFRSF10A, FLT3, ITGA3, PTPRS, NLRP6, AXL, IL7R, ACVR1B
Column: 42003_2022_3857_MOESM6_ESM.xlsx-c-Classification_of_camel_SON_basal_genes_-_catalytic_receptors
Caption: (HUGO Gene Nomenclature Committee)28,29 of their encoded products (Supplementary Fig. S1 and Supplementary Data S**3a–i**)  Supplementary Data S3

Paper: PMC9508118 (part 1 of 3)
